Gene lists read by software from the paper's tables and supplementary files (Rummagene). Names were converted to human gene symbols, whatever the organism studied; row order is not kept.

Genes (2041): AAMDC, AASDHPPT, AASS, ABCB4, ABCB7, ABCC12, ABCC3, ABCC4, ABCD2, ABHD12, ABHD2, ABHD4, ABI1, ABI3BP, ABL2, ABLIM1, ABTB2, ABTB3, ACAT2, ACKR3, ACP7, ACSM6, ACTBL2, ACTN4, ACVR2A, ADAM10, ADAM12, ADAM32, ADAM9, ADAMTS14, ADAMTS18, ADAMTS3, ADAMTS6, ADAMTS8, ADAMTSL1, ADAMTSL3, ADAMTSL4, ADAP1, ADCY2, ADCY9, ADD1, ADGRG6, ADGRL1, ADGRL3, ADM, ADORA3, ADRA1B, ADRA1D, ADRA2A, ADRB2, ADTRP, AFAP1, AFDN, AGA, AGAP1, AGAP3, AGBL4, AGK, AGPS, AHR, AIG1, AJUBA, AK2, AK5, AKAP10, AKAP13, AKAP5, AKAP7, AKAP9, AKIP1, AKT3, ALCAM, ALDH3B1, ALDH8A1, ALG10B, ALOX5AP, ALPK2, AMIGO2, AMOT, AMOTL1, AMOTL2, ANGPT2, ANK1, ANK2, ANK3, ANKH, ANKIB1, ANKRD1, ANKRD10, ANKRD11, ANKRD13A, ANKRD28, ANKRD30BL, ANKRD33B, ANKRD46, ANKRD50, ANKRD52, ANKRD55, ANKRD7, ANKS1A, ANKS1B, ANO4, ANO6, ANTXR2, ANXA1, ANXA2, ANXA3, ANXA5, AOPEP, AP1G1, AP3M2, AP4M1, AP4S1, APBA2, APBB2, APC, APCS, APH1B, APLN, AQP8, AQR, ARAP2, ARB2A, ARFGAP2, ARFGAP3, ARFGEF1, ARHGAP10, ARHGAP12, ARHGAP15, ARHGAP18, ARHGAP29, ARHGAP31, ARHGAP32, ARHGAP42, ARHGEF18, ARHGEF26, ARHGEF28, ARID1A, ARID1B, ARID3B, ARID5B, ARK2N, ARL15, ARL4A, ARL4C, ARL6IP6, ARMH4, ARNT2, ARPP21, ARSJ, ART1, ART4, ASAP1, ASAP2, ASB5, ASMT, ASTN2, ATF1, ATF3, ATG5, ATL2, ATOX1, ATP10D, ATP13A2, ATP1A2, ATP23, ATP2C1, ATP4A, ATP5MC3, ATP6V1B2, ATP8B1, ATP9B, ATXN1, ATXN10, ATXN7, ATXN7L1, AUTS2, AVL9, AVPI1, AXL, AZIN2, B3GALNT2, B4GALT1, B4GALT4, BACH1, BACH2, BANP, BAZ2B, BBS10, BBS9, BCAP29, BCAR3, BCAT1, BCHE, BCKDHB, BCL10, BCL2L1, BCL6, BCOR, BDH1, BET1, BFSP1, BICC1, BICD2, BICRA, BIN2, BIRC3, BLK, BMAL2, BMP6, BMPR1B, BMS1, BMX, BNC2, BNIP3L, BOK, BRAP, BRINP1, BRWD3, BST1, BTBD9, BTF3, BTG3, C10orf90, C11orf71, C11orf87, C12orf42, C12orf75, C12orf76, C18orf63, C1QTNF7, C1orf116, C1orf185, C20orf203, C2CD3, C2CD5, C3orf52, C4orf51, C8orf34, C8orf58, C8orf89, CA10, CA11, CABCOCO1, CABIN1, CABLES1, CABYR, CACNA2D1, CACNG4, CADM1, CALD1, CALM2, CALML3, CAMK2D, CAMK2G, CAPN13, CAPZA3, CASK, CAST, CAV2, CAVIN1, CBLC, CBLN2, CBR4, CBX5, CC2D2A, CCDC112, CCDC179, CCDC34, CCDC59, CCDC62, CCDC68, CCDC7, CCDC80, CCDC81, CCDC85C, CCDC90B, CCDC97, CCDC9B, CCN1, CCN2, CCN6, CCND1, CCND3, CCNG2, CCNY, CCZ1B, CD2, CD247, CD2AP, CD34, CD36, CD44, CD83, CDC40, CDC42EP3, CDC50A, CDCP1, CDH1, CDH13, CDH2, CDH4, CDH5, CDH6, CDH7, CDIN1, CDK14, CDK15, CDK6, CDKN3, CDR2, CDS2, CDV3, CELF2, CELF4, CEMIP2, CENPA, CENPE, CENPN, CEP112, CEP126, CEP57, CEP63, CEP85, CEP85L, CFAP20DC, CFAP69, CFAP95, CFTR, CGN, CGNL1, CHCHD3, CHCHD6, CHD6, CHD9, CHKA, CHMP5, CHMP6, CHP1, CHRD, CHRM3, CHRNA1, CHRNA10, CHRNB3, CHST11, CHST12, CHSY1, CHSY3, CIITA, CITED2, CLASP1, CLCN3, CLDN1, CLDN23, CLDN34, CLEC16A, CLEC3B, CLIC5, CLIP2, CLIP4, CLN8, CLPTM1L, CLSTN1, CLXN, CMC1, CMIP, CMSS1, CMTM4, CMTM7, CMTM8, CNIH3, CNN3, CNOT12, CNR1, CNST, CNTRL, COA7, COG3, COG7, COL11A1, COL18A1, COL21A1, COL22A1, COL4A1, COL4A2, COL5A3, COL6A3, COL6A5, COL8A1, COL9A1, COLGALT2, COMTD1, COPS6, COQ2, CORO1C, COTL1, COX7A1, CPA1, CPA5, CPA6, CPED1, CPM, CPNE4, CPNE7, CPO, CPOX, CPQ, CREB1, CREB3, CREB5, CREBBP, CREBL2, CRHBP, CRIM1, CRNN, CRPPA, CRTAM, CRYGN, CSNK1G3, CSRP1, CTAG1B, CTAGE1, CTHRC1, CTIF, CTLA4, CTNNA2, CTNNA3, CTNND1, CTNND2, CTSL, CTTNBP2NL, CUBN, CUEDC1, CUL1, CUL4B, CXCL13, CXCL8, CYP24A1, CYTH3, DAAM1, DAB1, DAB2, DACH1, DACT1, DAGLB, DAOA, DAP, DAPK3, DCAF12L1, DCAF17, DCBLD2, DCC, DCLK1, DCLK2, DCP2, DCT, DDAH1, DDHD1, DDX20, DDX47, DDX52, DEFB115, DEK, DENND1A, DENND1B, DENND2A, DENND2B, DENND3, DENND5B, DERA, DERL1, DESI2, DHX15, DIABLO, DIAPH3, DIO2, DIP2B, DIRAS3, DIS3L2, DIXDC1, DKK1, DKK3, DLG1, DLG2, DLG5, DMD, DNAH5, DNAH7, DNAJC1, DNAJC11, DNAJC6, DNM3, DNMBP, DOCK1, DOCK10, DOCK2, DOCK5, DPF1, DPF3, DPP4, DPP6, DPYSL2, DRAM1, DRD2, DSEL, DSG1, DST, DSTYK, DTWD1, DUSP14, DYM, DYNC1H1, DYNC2LI1, EAPP, EBF1, EBNA1BP2, ECHDC1, ECT2, EDIL3, EDN1, EEF1E1, EFCAB11, EFCAB13, EFCAB5, EFHB, EFHC1, EFNA5, EGF, EGFLAM, EGFR, EGLN1, EGLN3, EHBP1, EHD4, EHF, EIF2AK1, EIF3F, EIF4E2, EIF4G3, ELAPOR1, ELAVL1, ELAVL2, ELFN2, ELL, ELOC, ELP2, EMB, EML1, EML2, EMP1, EN1, ENAH, ENDOU, ENPEP, ENSA, ENTPD4, ENTPD7, EP400, EPAS1, EPB41L5, EPDR1, EPGN, EPHA2, EPHA3, EPHA4, EPHA5, EPHA7, EPHX4, EPN2, EPS15, EPS15L1, EPS8, EPYC, ERBIN, ERC2, ERCC2, ERG, ERI3, ERICH3, ERRFI1, ESRP2, ESX1, ETAA1, ETNK1, ETS1, ETV1, ETV6, ETV7, EVI2A, EVL, EXOC4, EXOC6, EXOC6B, EXOSC9, EXPH5, EXT1, F2RL1, F3, FAHD2A, FAM107A, FAM114A2, FAM124B, FAM133B, FAM135B, FAM13C, FAM168A, FAM180A, FAM186A, FAM20C, FAM3C, FAM50B, FAM76B, FANCC, FANCM, FANK1, FARP1, FASLG, FAT1, FAT3, FAT4, FBXO25, FBXW7, FCHO2, FEM1C, FER1L6, FEZ2, FGD3, FGF1, FGF14, FGF2, FGFR3, FH, FHAD1, FHDC1, FHIP1A, FHIP2A, FHL1, FHL2, FIBCD1, FIG4, FIGN, FILIP1, FJX1, FLG, FLNB, FLRT3, FMNL2, FMO1, FNBP1, FNDC3B, FNDC9, FNIP1, FNIP2, FOLR3, FOXB1, FOXC1, FOXD4L5, FOXE1, FOXI1, FOXL1, FOXN3, FRMD3, FRMD4A, FRMD5, FRMD6, FRMPD4, FRS2, FRYL, FSCN1, FSHR, FSIP1, FSIP2, FST, FSTL5, FTO, FTSJ1, FUT8, FYCO1, FZD2, GAB2, GABRG3, GAD1, GADD45B, GADL1, GALNT10, GALNT15, GALNT17, GALNT2, GALNT5, GALNT7, GALNTL6, GAP43, GARIN2, GARRE1, GASK1B, GATA3, GATA6, GBA3, GBE1, GBX2, GCK, GDNF, GFRA1, GGH, GGTA1, GIT2, GJA1, GJA10, GLCCI1, GLDC, GLI2, GLIPR2, GLIS3, GLRB, GLRX, GLS, GNA12, GNA14, GNAL, GNAQ, GNB5, GNE, GNL2, GOLGA4, GOLGA7, GOLIM4, GOLPH3, GOPC, GPATCH2, GPC4, GPC6, GPD2, GPN1, GPR151, GPR171, GPR22, GPR45, GPR87, GRB14, GREB1L, GREM1, GRHL2, GRHL3, GRIA1, GRID2, GRIK2, GRIK4, GRIN3A, GRIP1, GRK3, GRM7, GRPR, GSDMC, GSG1, GSTM4, GTF2H5, GTPBP4, GUCA2A, GULP1, H1-2, H2AC4, HAND2, HAO1, HAPSTR1, HAS2, HAUS7, HCAR2, HCCS, HCN1, HCN2, HDAC2, HDAC9, HDGFL1, HEATR1, HECTD1, HECTD4, HECW2, HEG1, HERC3, HEXB, HHAT, HIPK2, HIVEP2, HIVEP3, HJV, HKDC1, HLA-DRB5, HMCN1, HMGA2, HMHB1, HMOX2, HNMT, HOPX, HOXB1, HPCAL1, HPS1, HPS5, HPX, HS1BP3, HS3ST2, HS3ST3A1, HS6ST1, HSD17B3, HSF2BP, HSPA5, HTR1B, HTR1D, HTR2A, HYI, IBTK, ICE1, IFFO2, IFIT3, IFNG, IGF1, IGF2BP2, IGF2BP3, IGFBP3, IGFL3, IGSF10, IGSF23, IL12A, IL15, IL18, IL1R1, IL24, IL7R, ILDR2, INPP4A, INPP4B, INPP5A, INSIG1, INSYN2B, INTS13, INTS14, IPCEF1, IPMK, IPO8, IQCJ-SCHIP1, IQGAP2, IRF1, IRF2BP2, IRS2, IRS4, IRX1, IRX3, ITGA2, ITGAV, ITGB1, ITGB2, ITGB5, ITGB6, ITGB8, ITGBL1, ITK, ITPR2, ITSN1, IWS1, JADE1, JADE3, JAG1, JAK1, JAKMIP2, JARID2, JCAD, JMJD4, JPH2, KATNAL1, KCMF1, KCNA4, KCNE4, KCNG2, KCNH1, KCNH5, KCNIP1, KCNIP3, KCNIP4, KCNJ12, KCNJ16, KCNJ2, KCNJ6, KCNMA1, KCNMB3, KCNMB4, KCNS3, KCNT2, KCNU1, KCNV1, KCTD1, KCTD16, KCTD4, KDM4C, KDM5C, KDR, KHDRBS2, KHDRBS3, KIAA0753, KIAA0825, KIAA1217, KIAA1328, KIAA1549L, KIAA1958, KICS2, KIF13A, KIF13B, KIF25, KIF2B, KIF5C, KLF12, KLF2, KLF5, KLF6, KLF7, KLHL38, KLHL5, KMT2E, KRABD3, KRABD4, KRCC1, KRT86, KRTAP2-3, KSR1, KTN1, LACTB, LAMA4, LAMB1, LAMC1, LANCL1, LAPTM4A, LARP1B, LASP1, LATS2, LAYN, LBH, LCA5, LCOR, LCORL, LDLR, LDLRAD3, LEPROT, LETM2, LGALS9, LGALSL, LGR5, LHCGR, LHFPL1, LHFPL6, LHX2, LIF, LIMA1, LIMCH1, LIMD1, LIMS1, LIPC, LLPH, LMNTD1, LMOD2, LNPEP, LNPK, LOC124900467, LOC728392, LPCAT2, LPIN1, LPL, LPP, LRATD2, LRIG1, LRIG2, LRIG3, LRMDA, LRP1B, LRRC17, LRRC20, LRRC4C, LRRC69, LRRC8D, LRRCC1, LRRFIP1, LRRN3, LRRTM3, LRSAM1, LRTM1, LSM3, LSM6, LTBP2, LUM, LURAP1L, LUZP2, LY9, LYPD6, LYPLAL1, LYRM1, MACC1, MACF1, MACROD2, MAD1L1, MAD2L1, MAEA, MAF, MAFK, MAGEB17, MAGEB2, MAGOHB, MAMDC2, MAML3, MAN2A1, MAP2, MAP2K6, MAP3K1, MAP3K14, MAP3K20, MAP3K5, MAP3K7, MAP3K7CL, MAP4, MAP4K4, MAP4K5, MAPK10, MAPK4, MAPK9, MAPKAP1, MAPRE2, MAPRE3, MARCHF10, MARCHF3, MARCKS, MAST2, MAST4, MATCAP2, MB, MB21D2, MBL2, MBNL2, MCF2L2, MCMBP, MCUR1, MDFIC, MDH1, ME3, MEAK7, MECOM, MED12L, MED15, MED27, MEF2C, MEGF10, MEGF9, MEIS1, MEIS2, METRNL, METTL15, METTL27, METTL8, MFSD2B, MGAT4C, MGAT5, MGLL, MICAL2, MICAL3, MICALL1, MICU2, MID1, MIMS1, MINAR1, MITF, MKLN1, MLLT3, MLPH, MMADHC, MMP10, MMP20, MN1, MNAT1, MOCS3, MPDZ, MRPL33, MRPL45, MRPS22, MRPS25, MRTFA, MRTFB, MSI1, MSL2, MSRB3, MTAP, MTBP, MTCL1, MTDH, MTHFD1L, MTHFD2L, MTMR10, MTMR2, MTX3, MYBPHL, MYEOV, MYF6, MYH10, MYH9, MYL1, MYL12B, MYL2, MYLK, MYO10, MYO16, MYO1E, MYOF, MYOM3, MYPN, MYZAP, N4BP1, NAA20, NAALADL2, NABP1, NAV2, NAV3, NBPF10, NBPF20, NBPF6, NBPF9, NCAM1, NCOA3, NCOA7, NDFIP1, NDFIP2, NDST1, NDST4, NDUFA12, NDUFB5, NDUFV2, NEBL, NEDD1, NEDD4L, NEDD9, NEFM, NEGR1, NEK10, NEK11, NEK6, NEK8, NEUROD1, NF1, NF2, NFATC3, NFE2L3, NFIB, NFKB1, NFKBIZ, NFX1, NHS, NHSL1, NIBAN2, NID2, NINJ2, NIPAL3, NKIRAS1, NKX2-4, NKX2-6, NKX6-3, NLGN4X, NLN, NMBR, NMD3, NMNAT2, NMT2, NNMT, NOAZFP, NOCT, NOG, NOL6, NOTCH2, NOVA1, NOX3, NPAS2, NPAS3, NPHP3, NPIPA3, NPIPB13, NPIPB5, NPL, NPPB, NR1I2, NR3C1, NR3C2, NR6A1, NRCAM, NRG1, NRG3, NRIP1, NRP1, NRXN1, NRXN3, NSFL1C, NSMAF, NSUN6, NT5DC3, NT5E, NTM, NTPCR, NTRK2, NUAK1, NUAK2, NUBPL, NUDT12, NUP210, NUP93, NXN, NXPH2, OGFRL1, OLA1, OR10V1, OR11H12, OR4C46, OR8D1, ORMDL3, OSBPL11, OSBPL3, OSBPL9, OSER1, OSGIN2, OSMR, OSTC, OSTF1, OTOGL, OTOL1, OXR1, P2RX4, P2RX7, P3H2, PACRG, PACS1, PADI2, PAG1, PALLD, PALM2AKAP2, PALMD, PAN3, PAQR8, PARD3, PARD3B, PARD6B, PARVA, PATJ, PAX8, PBRM1, PCDH10, PCDH17, PCID2, PCLO, PCNX1, PCSK1, PCSK2, PCSK5, PCTP, PDCD1LG2, PDE10A, PDE1A, PDE1C, PDE3A, PDE4B, PDE4D, PDE4DIP, PDE7A, PDE7B, PDE8B, PDE9A, PDGFB, PDGFC, PDGFD, PDGFRA, PDHB, PDSS1, PDXK, PEAK1, PEPD, PEX3, PFDN1, PFKP, PGAP1, PGBD4, PGCKA1, PGGT1B, PGRMC2, PHACTR1, PHACTR4, PHAF1, PHF10, PHF20, PHKA2, PHLDB2, PHLPP1, PHLPP2, PHYHD1, PICALM, PIGN, PIK3C2A, PIK3C3, PIK3CG, PIM1, PIP4K2A, PIPOX, PITRM1, PKD1L2, PKD2L2, PLAAT1, PLAU, PLBD1, PLCB1, PLCB4, PLCE1, PLCXD3, PLD1, PLD5, PLEC, PLEKHA5, PLEKHA7, PLEKHG1, PLEKHG2, PLEKHG7, PLEKHO1, PLET1, PLK2, PLK4, PLSCR5, PLXNA2, PLXNA4, PLXNC1, PMFBP1, PMS1, PNMA2, POGK, POLK, POLR3B, PON1, POPDC3, PORCN, POSTN, POTEA, POU1F1, POU3F2, POU3F4, POU4F3, POU5F1B, PPARD, PPARGC1A, PPFIA2, PPFIBP1, PPM1D, PPP1R12A, PPP1R17, PPP1R2C, PPP1R3C, PPP1R9A, PPP2R2B, PPP2R3A, PPP4R1, PPP6R3, PRAG1, PRCP, PREP, PREX1, PRICKLE1, PRICKLE2, PRIM2, PRIMPOL, PRKAB2, PRKACB, PRKAG2, PRKCA, PRKCB, PRKCE, PRKCZ, PRKRIP1, PRL, PRMT8, PRNP, PRR16, PRR5L, PRSS23, PRSS38, PRSS48, PRTG, PRUNE2, PSAP, PSD3, PSEN1, PSEN2, PSMB2, PSMG2, PSTK, PTBP1, PTBP2, PTBP3, PTCD3, PTGER4, PTHLH, PTK2, PTN, PTPDC1, PTPN1, PTPN14, PTPRB, PTPRC, PTPRD, PTPRG, PTPRK, PTPRR, PTRH2, PTS, PTTG1IP, PTX3, PUM3, PWWP2A, PXDC1, PXN, PYDC2, PYGL, PYROXD1, QDPR, QKI, QTMAN, RAB10, RAB11FIP1, RAB30, RAB3IP, RAB42, RABGAP1, RABGAP1L, RAD18, RAD23B, RAD51B, RAF1, RAI14, RALGAPA2, RALY, RANBP3L, RANGAP1, RAP1A, RAP1B, RAPGEF1, RAPGEF2, RAPGEF4, RARB, RARS1, RASA2, RASAL2, RASEF, RASGRP3, RASSF2, RASSF6, RASSF8, RBBP5, RBBP8, RBKS, RBM19, RBM20, RBMS3, RBPJ, RC3H1, RCN1, RDH14, RDX, RECK, REEP3, RERE, RFC3, RFPL4B, RGMB, RGPD1, RGS1, RGS3, RGS4, RGS6, RGS9, RHOBTB1, RHOBTB3, RHOJ, RIMKLB, RIOK2, RIPK2, RIPOR2, RLBP1, RLN2, RMND5A, RMP64, RND3, RNF11, RNF113B, RNF130, RNF144A, RNF145, RNF169, RNF181, RNF19A, RNF19B, RNF20, RNF216, RNF220, RNF24, RNF43, RNLS, ROBO1, RORA, RORB, RP9, RPEL1, RPH3A, RPL22L1, RPN2, RPS14, RPS27, RPS27A, RPS29, RPTOR, RRAS, RRAS2, RSRC2, RTN4, RUFY4, RUNX1, RUNX2, RUSC2, RWDD1, RYBP, RYR2, RYR3, S100A10, SAE1, SALL1, SAMD13, SAMD4A, SAMD9, SATB2, SBF2, SCD5, SCHIP1, SCIN, SCN8A, SCNN1B, SCTR, SDC2, SDK1, SEC11C, SEC14L1, SEC22B, SEL1L, SEL1L3, SEMA3A, SEMA3C, SEMA3D, SEMA3E, SEMA6A, SEMA7A, SEPTIN11, SERPINB1, SERPINE1, SESN3, SETBP1, SFMBT2, SFRP1, SFRP4, SFXN5, SGK1, SGMS1, SGMS2, SGO1, SH3BP4, SH3BP5, SH3KBP1, SH3RF1, SH3RF2, SH3TC2, SHB, SHISA9, SHROOM3, SIAH3, SIGLEC15, SIK2, SIL1, SIPA1L2, SIPA1L3, SKAP1, SLC12A8, SLC16A7, SLC17A5, SLC1A3, SLC1A7, SLC20A2, SLC22A16, SLC22A23, SLC24A1, SLC24A2, SLC25A18, SLC25A25, SLC25A26, SLC25A51, SLC26A9, SLC27A2, SLC2A12, SLC2A3, SLC2A8, SLC35F1, SLC35F4, SLC35F6, SLC38A1, SLC38A11, SLC38A2, SLC39A10, SLC39A11, SLC3A1, SLC44A1, SLC44A3, SLC45A1, SLC4A2, SLC4A3, SLC4A7, SLC7A5, SLC8A1, SLFN12, SLIT2, SLIT3, SLITRK5, SLX9, SMAD2, SMAD3, SMAD6, SMAD7, SMARCA1, SMARCAL1, SMIM21, SMNDC1, SMS, SMURF2, SMYD2, SMYD3, SNCA, SND1, SNTB1, SNTG1, SNTN, SNU13, SNX13, SNX16, SNX18, SNX19, SNX24, SNX25, SNX8, SOCS2, SOCS3, SOCS6, SORBS1, SORBS2, SOS2, SOST, SOWAHC, SOX11, SOX2, SOX21, SOX5, SOX9, SPAG7, SPAG9, SPART, SPATA13, SPATA31D1, SPATS2L, SPCS3, SPECC1L, SPIDR, SPIN1, SPIN4, SPOPL, SPP2, SPRY1, SPRY2, SPRY4, SPTAN1, SPTBN1, SPTBN5, SPTLC2, SRFBP1, SRGAP2, SRGAP2C, SRPX, SRSF3, SRSF7, SSBP2, SSH1, SSUH2, ST3GAL1, ST3GAL3, ST3GAL5, ST6GALNAC5, STAB2, STAC, STAC2, STAT5A, STC1, STING1, STK10, STK17A, STK3, STK31, STK32A, STK32B, STK38, STK4, STMP1, STON2, STPG4, STRADB, STT3B, STX11, STX17, SUB1, SUCLG2, SUGCT, SULF1, SULF2, SULT1A1, SULT1C4, SUPT7L, SUSD1, SVIL, SYN3, SYNDIG1, SYNE1, SYNJ2, SYNM, SYNPO, SYT1, SYT14, SYT17, SYTL2, TAB3, TADA1, TAGLN2, TANC1, TAPT1, TARS3, TAS2R16, TASP1, TATDN1, TBC1D10B, TBC1D12, TBC1D2, TBC1D22A, TBC1D23, TBC1D2B, TBC1D4, TBC1D8, TBCE, TBK1, TBX18, TBX19, TBX3, TCEA1, TCF4, TCF7L2, TCIM, TEAD1, TECPR1, TEKT3, TENM2, TENM3, TENT5A, TES, TET2, TEX2, TFAM, TFAP2C, TFDP2, TGFBR2, TGFBR3, TGM2, THADA, THAP2, THBS1, THRB, THSD4, THUMPD2, TIAM1, TIAM2, TIGD6, TJP1, TK2, TLE1, TLE4, TLR4, TLR5, TM4SF1, TM4SF18, TM4SF4, TM9SF3, TMC1, TMCC1, TMCC2, TMCO2, TMCO4, TMCO5A, TMED10, TMEFF2, TMEM106B, TMEM123, TMEM130, TMEM14B, TMEM158, TMEM170B, TMEM174, TMEM178A, TMEM185A, TMEM200A, TMEM212, TMEM217, TMEM232, TMEM260, TMEM265, TMEM38B, TMEM45A, TMEM45B, TMEM52B, TMEM53, TMEM61, TMEM64, TMEM65, TMEM91, TMOD3, TMPRSS5, TMSB10, TMSB15B, TMTC2, TMTC4, TMX3, TNC, TNFAIP1, TNFAIP8, TNFRSF19, TNFSF18, TNNC1, TNP1, TNRC6A, TNS3, TOM1L2, TOP1, TOX, TPBG, TPCN2, TPD52L1, TPGS2, TPM1, TPRA1, TPTE, TRAPPC9, TRIB1, TRIB2, TRIM22, TRIM25, TRIM33, TRIM37, TRIM42, TRIM43, TRIM45, TRIM48, TRIM49B, TRIM5, TRIO, TRNP1, TRPC3, TRPM3, TRPS1, TSC22D2, TSEN15, TSPAN12, TSPAN2, TSPAN5, TSPAN8, TSPYL6, TTBK2, TTC32, TTC7A, TTC7B, TTLL5, TUFT1, TULP4, TUNAR, TUSC3, TXK, TXN2, TXNDC16, TXNDC2, TXNRD1, TXNRD2, UACA, UAP1, UBAC2, UBAP2, UBASH3B, UBE2D3, UBE2E1, UBE2E3, UBE2G2, UBE2H, UBE2J2, UBE3A, UBE3D, UBE4B, UBR4, UBXN4, UBXN7, UGP2, ULK4, UMODL1, UNC45B, UNC5C, UNC5CL, UQCC1, UQCC5, UQCRHL, URB2, USP12, USP18, USP25, USP39, USP47, USP48, USP54, USP6NL, UTRN, UTS2B, UVRAG, UXS1, VAMP5, VANGL1, VAV3, VCAM1, VCL, VEGFC, VGLL2, VGLL3, VGLL4, VIT, VMP1, VNN2, VOPP1, VPS13B, VPS50, VPS53, VSIR, VSTM2L, VWCE, VXN, WDR19, WDR48, WEE1, WFDC3, WNT2B, WNT3, WWC1, WWC2, WWC3, WWP2, WWTR1, XIRP2, XKR6, XPA, XPO6, XRCC4, XXYLT1, YAP1, YWHAE, ZBED1, ZBED11, ZBTB18, ZBTB20, ZBTB38, ZBTB5, ZC3H12B, ZCCHC14, ZCCHC4, ZCCHC8, ZEB2, ZFAND3, ZFAT, ZFHX3, ZFHX4, ZFP36L1, ZFP36L2, ZFP64, ZG16B, ZHX2, ZIC4, ZMAT4, ZMIZ1, ZMIZ2, ZMYND8, ZNF143, ZNF184, ZNF25, ZNF254, ZNF280D, ZNF283, ZNF362, ZNF365, ZNF366, ZNF404, ZNF407, ZNF431, ZNF438, ZNF462, ZNF469, ZNF473, ZNF502, ZNF507, ZNF516, ZNF521, ZNF552, ZNF562, ZNF582, ZNF608, ZNF621, ZNF628, ZNF648, ZNF655, ZNF658, ZNF675, ZNF699, ZNF703, ZNF706, ZNF714, ZNF716, ZNF789, ZNF792, ZNF860, ZNF862, ZNF92, ZNG1C, ZP3, ZPLD1, ZSCAN5A, ZSWIM6, ZZZ3
Column: supp_gad.338681.120_Supplemental_Table_S3.xlsx-S3L_Peaks_2SA-YAP1_TEAD4-Unnamed_14
Caption: Supplemental Material

Genes (1642): AAMDC, ABCC1, ABCC12, ABCC3, ABCC4, ABHD12, ABHD2, ABHD4, ABHD5, ABI3BP, ABL2, ABLIM1, ABR, ABTB2, ACAA2, ACHE, ACKR3, ACP7, ACSM6, ACTBL2, ACTN1, ACTN2, ACTN4, ACTR1A, ACVR2A, ADAM10, ADAM12, ADAMTS14, ADAMTS15, ADAMTS18, ADAMTS3, ADAMTS6, ADAMTS8, ADAMTSL1, ADAMTSL3, ADAMTSL4, ADCY2, ADCYAP1, ADGRG6, ADORA2A, ADRA1B, ADRA1D, ADRB2, ADTRP, AFAP1, AFF2, AGAP1, AGBL4, AGK, AGPAT4, AGTPBP1, AHNAK, AHR, AJUBA, AKAP12, AKAP13, AKAP5, AKIP1, AKT3, ALCAM, ALDH3B1, ALDH8A1, ALG10B, ALOX5AP, ALPK2, AMIGO2, AMOTL1, AMOTL2, ANAPC1, ANGPT2, ANK1, ANK3, ANKFY1, ANKRD1, ANKRD10, ANKRD13A, ANKRD28, ANKRD30BL, ANKRD33B, ANKRD46, ANKRD55, ANO10, ANO2, ANO4, ANXA2, ANXA3, ANXA5, ANXA8, AOPEP, AP3M2, AP3S2, AP4S1, APCS, APEH, APH1B, APLN, ARB2A, ARF3, ARFGAP3, ARHGAP12, ARHGAP17, ARHGAP23, ARHGAP24, ARHGAP29, ARHGAP31, ARHGEF26, ARHGEF28, ARHGEF3, ARID1A, ARID1B, ARID3A, ARID3B, ARID5B, ARK2N, ARL4A, ARL4C, ARMC3, ARNT2, ARPC5, ARSI, ARTN, ASAP1, ASAP2, ASB1, ASB5, ASMT, ATF1, ATF3, ATL2, ATOH8, ATOX1, ATP10D, ATP11A, ATP1A2, ATP23, ATP2B4, ATP5MC1, ATP8B1, ATP9B, ATXN1, ATXN10, ATXN7L1, AUTS2, AXL, AZIN1, AZIN2, B3GNT7, B4GALT1, BAG3, BAGE3, BAHCC1, BAIAP2, BAK1, BANP, BATF3, BBS10, BCAP29, BCAR3, BCAS1, BCAT1, BCKDHB, BCL10, BCL2L1, BCL2L14, BCL9L, BCR, BEST2, BET1, BICRA, BIRC2, BIRC3, BLK, BMAL1, BMAL2, BMP1, BMP2, BMP7, BMPR1B, BNC1, BNC2, BRINP1, BSDC1, BST1, BTBD10, BTBD9, BTC, BUB1B, BUB3, BYSL, C11orf91, C12orf75, C12orf76, C19orf33, C19orf47, C1D, C1orf116, C1orf94, C22orf23, C2CD3, C3orf52, C4orf51, C8orf58, C8orf89, CA11, CABLES1, CACHD1, CACNG4, CADM1, CADM4, CALM2, CALML3, CAMK1D, CAMK2D, CAMK2G, CAMTA1, CAPN12, CAPN13, CAPN2, CARD10, CARTPT, CASQ1, CASQ2, CAV1, CAV2, CAVIN1, CAVIN2, CAVIN4, CBLB, CBLC, CBR4, CBX5, CBX7, CC2D2A, CCBE1, CCDC12, CCDC200, CCDC34, CCDC7, CCDC71L, CCDC80, CCDC81, CCDC85C, CCDC97, CCDC9B, CCN1, CCN2, CCN5, CCND1, CCNK, CCNY, CCR3, CCSER2, CD28, CD2AP, CD36, CD44, CD59, CD70, CD9, CDA, CDC27, CDC42EP3, CDC50A, CDC6, CDCP1, CDH1, CDH13, CDH17, CDH2, CDH20, CDH4, CDH5, CDIN1, CDK15, CDK6, CDKN3, CDV3, CEMIP2, CENPC, CEP112, CEP295NL, CEP57, CEP63, CEP68, CFAP20DC, CFAP95, CGN, CHCHD3, CHCHD6, CHD6, CHD8, CHN1, CHN2, CHRNA1, CHRNB3, CHST11, CHST3, CIITA, CIMIP1, CIRBP, CITED2, CLCF1, CLCN3, CLDN1, CLDN23, CLEC3B, CLIC5, CLIP2, CLSTN1, CLXN, CMIP, CNKSR3, CNN3, COBL, COG3, COL11A1, COL18A1, COL4A2, COL5A3, COL6A3, COL9A1, COLGALT2, COMTD1, COPB1, COPS8, COQ2, CORO1C, COTL1, COX11, COX7A1, CPA1, CPA4, CPA5, CPED1, CPM, CPNE7, CPOX, CPVL, CRADD, CREB1, CREB5, CREBBP, CRH, CRHBP, CRIM1, CRIPT, CRISPLD2, CRNN, CRPPA, CRYBG2, CRYZL1, CSF2, CSMD2, CSNK1G3, CSRNP1, CTAG1B, CTAGE1, CTDP1, CTDSPL2, CTIF, CTLA4, CTSL, CTSO, CTTNBP2NL, CUBN, CUEDC1, CUL4B, CWH43, CXCL1, CXCL13, CXCL6, CXCL8, CYP24A1, CYP2B6, CYREN, CYSLTR2, CYTH2, CYTH3, DAAM1, DAB1, DACH1, DACT1, DAG1, DAGLA, DAGLB, DAP, DAPK3, DCAF5, DCAF8, DCBLD1, DCBLD2, DCLK3, DCP2, DCT, DCTD, DCUN1D4, DDAH1, DDX47, DDX5, DEK, DENND2A, DENND2B, DENND3, DENND5B, DGKD, DHX15, DHX8, DIAPH3, DIO2, DIRAS3, DKK1, DKK3, DLG1, DLG5, DLX2, DMXL1, DNAH5, DNAH7, DNAJB12, DNAJB6, DNAJC1, DNM3, DOCK2, DOCK5, DOT1L, DPF1, DPF3, DPH6, DPH7, DPYSL2, DRC9, DRD2, DST, DTWD1, DTX2, DUSP1, DUSP14, DUSP5, DYNC1H1, DYNLT4, EBNA1BP2, ECT2, EDIL3, EDN1, EDN2, EED, EEF2K, EFCAB11, EFCAB13, EFHC1, EFNA5, EGFR, EGLN3, EGR3, EHD4, EIF2AK1, ELAPOR1, ELAVL1, ELF3, ELFN2, ELL, ELN, EMB, EML1, EMP1, EN1, ENAH, ENC1, ENTPD4, ENTPD7, EPAS1, EPB41L5, EPCAM, EPDR1, EPG5, EPHA2, EPHA3, EPHA5, EPN2, EPS15L1, ERBIN, ERCC1, ERGIC1, ERI3, ETAA1, ETS1, ETV1, EVI2A, EXOC3L4, EXOC6, EXT1, F2R, F2RL1, F3, FABP6, FAHD2A, FAM120B, FAM13C, FAM180A, FAM184B, FAM20C, FAM3C, FAM50B, FAM86B1, FANK1, FASLG, FAT1, FAT3, FAT4, FBLN1, FBXO32, FBXW7, FEM1C, FERD3L, FEZ2, FGD2, FGF1, FGF13, FGF14, FGF2, FGFR3, FGGY, FHAD1, FHDC1, FHIP2A, FHL1, FHL2, FHOD3, FIBCD1, FIGN, FILIP1, FJX1, FLG, FLNA, FLNB, FLRT1, FMN1, FNIP2, FOLR3, FOSB, FOSL1, FOSL2, FOXC1, FOXD4L5, FOXE1, FOXI1, FOXL1, FOXN2, FOXN3, FRG1, FRMD3, FRMD4A, FRMD5, FRMD6, FRYL, FSCN1, FSHR, FST, FSTL5, FTO, FTSJ1, FUT8, FZD2, GAB2, GABRG3, GADD45A, GADD45B, GADL1, GALNT10, GALNT15, GALNT17, GALNT2, GALNT5, GALNT6, GALNT7, GAP43, GARIN1B, GATA3, GBA3, GCNT1, GDNF, GGH, GIPC1, GIT2, GJB4, GLIPR2, GLIS3, GLOD5, GLRA1, GLRB, GLS, GLYAT, GNA12, GNA14, GNAI1, GNG12, GOLGA4, GOLIM4, GOPC, GPAT3, GPD2, GPN1, GPR37L1, GPR39, GPR45, GPR87, GRB14, GREB1L, GREM1, GRHL3, GRIA1, GRIK2, GRIP1, GRIP2, GRK3, GRPR, GSDMC, GSE1, GSG1, GSK3A, GSS, GTF3C4, H1-2, H2AC4, HAO1, HAS2, HCAR2, HCN2, HDAC2, HDAC9, HDGF, HECTD1, HECW2, HEG1, HERC3, HEXB, HEXIM2, HHAT, HIPK2, HIVEP2, HIVEP3, HLA-DRB5, HMCN1, HMGA2, HNMT, HNRNPL, HOATZ, HORMAD2, HOXB1, HS1BP3, HS3ST2, HS3ST3A1, HSBP1, HSF2BP, HSPG2, HTR1D, HTR2A, HYI, IBTK, ICE1, IFFO2, IFIT1B, IFIT3, IFNG, IGF1R, IGFBP1, IGFBP3, IGFBP4, IGFL4, IGSF23, IGSF3, IKBKB, IL12A, IL18, IL21, IL6R, ILDR2, INPP4B, INPP5A, INSIG1, INSIG2, IQCH, IQCJ-SCHIP1, IQGAP2, IRF1, IRS2, IRX1, IRX3, ISCA2, ITGA3, ITGB1, ITGB2, ITGB3, ITGB5, ITGB6, ITGB8, ITGBL1, ITPKB, ITSN1, IWS1, JADE1, JAK1, JARID2, JCAD, JPH2, KATNAL1, KAZN, KCMF1, KCNA4, KCNE4, KCNH1, KCNIP1, KCNIP3, KCNJ16, KCNMA1, KCNQ5, KCNU1, KCTD1, KCTD4, KDM4C, KHDRBS2, KIAA1549L, KIAA1755, KIF13A, KIF13B, KIF25, KLF12, KLF2, KLF5, KLF6, KLF7, KLHL38, KLHL5, KMT2C, KMT5C, KRABD4, KRT18, KRT7, KRT78, KRT8, KRT80, KRT86, KSR1, LACTB, LAMA3, LAMA5, LAMB1, LAMB2, LAMP1, LAPTM4A, LARP1B, LASP1NB, LATS2, LAYN, LDLR, LDLRAD3, LEMD2, LEPR, LGALSL, LHCGR, LHFPL1, LHFPL2, LHFPL6, LHX8, LIF, LIMA1, LIMCH1, LIMD1, LIMS1, LIPA, LIPC, LLPH, LMNA, LMNTD1, LMO7, LMOD2, LMTK3, LOC728392, LOXL4, LPCAT2, LPP, LRATD2, LRBA, LRIG2, LRMDA, LRRC17, LRRC4C, LRRC8D, LRRFIP2, LRSAM1, LRTM1, LSM3, LSM6, LTBP2, LUM, LURAP1L, LY6K, LYPD6, LYPD6B, LYPLAL1, LYRM1, LYSMD1, LYST, LYZL1, MACC1, MACF1, MAD1L1, MAD2L1, MAEA, MAFK, MAGEB17, MAGEB2, MALT1, MAMDC2, MAP2, MAP2K6, MAP3K1, MAP3K14, MAP3K7, MAP3K9, MAP4K4, MAP4K5, MAPK8, MAPK9, MAPKAP1, MARCKS, MAST2, MATCAP2, MATN2, MB, MB21D2, MBL2, MBNL2, MBOAT7, MBP, MBTPS2, MCAM, MCHR2, MCUR1, ME3, MED15, MED30, MEF2C, MEGF10, MEMO1, MESD, MESP2, METTL15, METTL27, MFHAS1, MFSD2B, MGLL, MICAL2, MICAL3, MICALL1, MIDEAS, MIMS1, MINDY4, MISP, MKLN1, MLH1, MLPH, MMADHC, MMP20, MN1, MOCS3, MOGAT1, MOK, MOSMO, MPRIP, MROH5, MRPL33, MRPL36, MRPS22, MRPS23, MRPS25, MRPS27, MRTFA, MSI2, MSL2, MSRB3, MT1A, MTBP, MTCL1, MTHFD1L, MTHFD2L, MTMR1, MTMR2, MTRR, MTSS2, MTURN, MYEOV, MYH9, MYL12B, MYL2, MYLK, MYO16, MYO1E, MYO3A, MYOF, MYOM3, MYPN, MYRF, MYZAP, NAA20, NABP1, NAV3, NBN, NBPF10, NCAM1, NCOA3, NCOA7, NCOR2, NDFIP1, NDFIP2, NDST1, NDUFA11, NDUFA12, NDUFV2, NEDD1, NEDD4, NEDD4L, NEDD9, NEK6, NENF, NEURL1, NF1, NF2, NFATC2, NFIA, NFIB, NFIX, NFKB1, NGF, NIBAN2, NKIRAS1, NKX2-6, NKX6-2, NKX6-3, NMBR, NME7, NMNAT2, NMT2, NNMT, NOCT, NOG, NOTCH2, NPBWR2, NPC2, NPL, NR3C1, NRCAM, NRDC, NREP, NRG3, NRIP1, NRL, NRP1, NRP2, NRXN3, NSMAF, NT5C1B, NT5DC3, NT5E, NTM, NTN4, NTRK2, NUAK1, NUAK2, NUDT1, NXN, NYAP1, ODAD3, OR2S2, OR4A47, OR8D1, ORMDL3, OSBP2, OSBPL3, OSBPL9, OSMR, OSTF1, P2RX4, P2RX7, P2RY6, PADI1, PADI2, PALM2AKAP2, PANK1, PAPLN, PARD3, PARD3B, PARP2, PATJ, PAX8, PBRM1, PC, PCDH10, PCDH18, PCID2, PCLO, PCNX1, PCSK5, PCTP, PDCD1LG2, PDE1C, PDE3A, PDE4DIP, PDE6A, PDE7A, PDE7B, PDE8A, PDE9A, PDGFB, PDGFC, PDLIM1, PDLIM2, PDLIM4, PEAK1, PEPD, PEX14, PEX26, PFDN1, PFKP, PGCKA1, PGRMC2, PHACTR1, PHAF1, PHF10, PHF12, PHF20, PHLDA3, PHLDB2, PHYHD1, PICALM, PIK3CG, PIM1, PINK1, PIP4K2A, PITPNC1, PITPNM2, PITRM1, PLAC1, PLAU, PLAUR, PLCB4, PLD1, PLD5, PLEC, PLEKHA1, PLEKHA2, PLEKHA5, PLEKHA7, PLEKHG1, PLEKHG2, PLEKHG4B, PLEKHG5, PLEKHG6, PLEKHG7, PLK2, PLS1, PLXNA2, PLXNA4, PMAIP1, PMEPA1, PMFBP1, PNMA2, PNPLA3, PODXL, POMZP3, PON1, POPDC3, PORCN, POSTN, POU3F2, POU5F1B, PPARGC1A, PPFIA2, PPIAL4F, PPL, PPP1R12A, PPP1R13L, PPP2R2B, PPP4R1, PPP6R3, PRAG1, PRDM1, PRDM11, PRDX5, PRDX6, PREP, PREX1, PRF1, PRICKLE1, PRICKLE2, PRKAB2, PRKAG2, PRKCE, PRKCH, PRKRIP1, PRMT8, PRNP, PROP1, PROS1, PRR16, PRR5L, PRSS23, PRUNE2, PSAP, PSCA, PSD3, PSG11, PSG2, PSG5, PSG6, PSMB2, PSMG1, PTBP2, PTCD2, PTCH1, PTCHD4, PTDSS1, PTGES3, PTGR2, PTHLH, PTK2, PTPN1, PTPN11, PTPN14, PTPRC, PTPRG, PTPRR, PTPRS, PTTG1IP, PWWP2A, PXDC1, PXN, RAB10, RAB11FIP1, RAB30, RAB3IP, RAD18, RAD51B, RAI14, RALY, RANBP3L, RANBP9, RANGAP1, RAP1B, RAPGEF1, RAPGEF2, RAPGEF3, RAPGEF4, RARS1, RASA3, RASAL2, RASL12, RASSF10, RASSF6, RASSF8, RBFOX2, RBM19, RBMS3, RBPJ, RCN1, RERE, RFK, RFLNA, RFPL4B, RFT1, RFX8, RFXAP, RGMB, RGS12, RGS4, RHOBTB1, RHOBTB3, RHOJ, RIC1, RIMS2, RIN1, RIOK3, RIPOR3, RLN2, RMI2, RMND5A, RMP64, RNASEH1, RND3, RNF144A, RNF145, RNF181, RNF187, RNF19B, RNF24, RNF43, ROBO1, ROR1, RORA, RORB, ROS1, RPE65, RPEL1, RPL22L1, RPRD1B, RPS14, RPS29, RPS6KA3, RPTN, RPTOR, RRAD, RRAS, RRAS2, RRM2B, RTKN2, RTL6, RUBCN, RUMY1, RUMY4, RUNX1, RUNX2, RUSC2, RYBP, RYR2, RYR3, S100A10, S100A11, S100G, S100Z, SAMD4A, SAMD9, SATB2, SBF2, SBSPON, SCGB1A1, SCHIP1, SCIN, SCNN1B, SDC2, SDC4, SDK1, SEC14L1, SEC14L5, SEC22B, SEL1L3, SEMA3A, SEMA3C, SEMA3D, SEMA4F, SEMA5A, SEMA5B, SEMA7A, SERINC2, SERP2, SERPINE1, SERTAD4, SFRP1, SFXN5, SGK1, SGMS2, SGO1, SGSM2, SH3BP4, SH3BP5L, SH3GL1, SH3RF1, SH3RF2, SH3TC2, SHB, SHCBP1L, SHISA9, SHOC1, SHROOM3, SIAH3, SIM1, SIN3A, SIPA1L2, SIPA1L3, SKA2, SKAP1, SLA, SLC12A2, SLC16A12, SLC16A2, SLC16A7, SLC17A5, SLC1A3, SLC1A4, SLC1A7, SLC20A2, SLC24A2, SLC25A18, SLC25A25, SLC25A26, SLC25A45, SLC25A51, SLC28A1, SLC2A3, SLC2A8, SLC35D4, SLC35F1, SLC35F2, SLC35F6, SLC38A4, SLC44A3, SLC45A1, SLC6A20, SLC7A14, SLC7A5, SLC8A1, SLCO2A1, SLFN12, SLIT3, SLX4IP, SMAD2, SMAD3, SMAD6, SMAD7, SMKR1, SMNDC1, SMOC2, SMS, SMU1, SMURF2, SMYD3, SNAI1, SNAPC5, SNTB1, SNTN, SNU13, SNX18, SNX19, SNX25, SOCS3, SOCS6, SORBS2, SORBS3, SOST, SOWAHC, SOX2, SOX9, SPAAR, SPAG9, SPATA13, SPATA31D1, SPCS3, SPEN, SPG7, SPIDR, SPIN4, SPMIP2, SPNS2, SPP2, SPRY1, SPRY2, SPRY4, SPTAN1, SPTBN1, SPTBN5, SPTLC3, SRFBP1, SRGAP1, SRGAP2, SRP9, SSH1, SSPN, SSUH2, ST3GAL1, ST3GAL5, ST6GALNAC5, ST8SIA6, STAB2, STAMBP, STARD13, STAT5A, STC1, STK10, STK17A, STK17B, STK31, STK32A, STK32B, STK4, STK40, STMP1, STOML1, STPG4, STT3B, STXBP6, SUCLG2, SUGCT, SULT1C4, SUSD2, SVIL, SYN3, SYNC, SYNDIG1, SYNE1, SYNJ2, SYNM, SYNPO, SYNPO2, SYTL2, TAB3, TAF8, TAGLN2, TANC1, TAPT1, TBC1D10B, TBC1D14, TBC1D2, TBC1D23, TBC1D4, TBC1D7, TBC1D8, TBCE, TBL1XR1, TBX18, TBX19, TBX3, TCEA1, TCF4, TCF7L2, TCIM, TEAD3, TENM2, TENM3, TENM4, TENT5A, TENT5B, TES, TEX48, TFAM, TFAP2C, TGFA, TGFBR2, TGM2, THAP2, THBS1, THRB, THSD4, TIAM1, TIAM2, TIMCC, TIMP2, TINAGL1, TJP1, TK2, TLE1, TLE4, TLR4, TM4SF1, TMC1, TMCC1, TMCC2, TMCO4, TMEFF2, TMEM131L, TMEM135, TMEM14B, TMEM158, TMEM167A, TMEM170B, TMEM174, TMEM212, TMEM217, TMEM259, TMEM270, TMEM45B, TMEM52, TMEM52B, TMOD3, TMPRSS5, TMTC3, TMX3, TNC, TNFAIP1, TNFAIP3, TNFRSF12A, TNFSF18, TNFSF4, TNFSF8, TNNI1, TNP1, TNR, TNRC6A, TNS3, TNS4, TOM1L2, TOMM40, TOR2A, TPCN2, TPM1, TPRG1, TPTE, TRAF4, TRAF6, TRAK1, TRAM1L1, TRAM2, TRIB2, TRIM2, TRIM25, TRIM33, TRIM37, TRIM42, TRIM43, TRIM45, TRIM48, TRIM49B, TRIM55, TRIM56, TRIM67, TRIM8, TRIO, TRNP1, TSC22D2, TSEN15, TSPAN2, TSPAN8, TSPAN9, TTC32, TTC7A, TUBB6, TXK, TXN2, TXNRD1, TXNRD2, UACA, UAP1, UBE2E1, UBE2J2, UBE2QL1, UBP1, UBR4, UMODL1, UNC45B, UNC5C, UNC5CL, UPK2, UPP1, UQCC1, UQCRHL, URB2, USP17L11, USP17L19, USP25, USP39, USP40, UTP15, UTRN, VAMP5, VANGL1, VAV2, VAV3, VCAM1, VCL, VGLL2, VGLL3, VGLL4, VIPR2, VIT, VMP1, VOPP1, VPS25, VPS28, VPS4B, VPS53, VSIR, VSTM2L, VWA2, VWCE, VWF, VXN, WASF2, WDR11, WEE1, WFDC3, WFS1, WNT3, WNT5A, WSB1, WWC1, WWC2, WWP2, WWTR1, XAF1, XIRP2, XPA, XRCC4, XXYLT1, YTHDF3, YWHAQ, ZBED11, ZBTB18, ZBTB20, ZBTB38, ZBTB5, ZBTB7C, ZCCHC14, ZCCHC2, ZFAND6, ZFP36L1, ZFP36L2, ZFP64, ZG16B, ZHX2, ZMIZ1, ZMIZ2, ZNF19, ZNF226, ZNF25, ZNF283, ZNF365, ZNF366, ZNF404, ZNF431, ZNF438, ZNF462, ZNF469, ZNF488, ZNF502, ZNF507, ZNF516, ZNF562, ZNF582, ZNF608, ZNF648, ZNF658, ZNF699, ZNF703, ZNF716, ZNF717, ZNF792, ZNF839, ZNF860, ZNF92, ZP3, ZSCAN5A, ZSWIM6, ZXDA, ZZZ3
Column: supp_gad.338681.120_Supplemental_Table_S3.xlsx-S3M_Peaks_YAP1MAMLD1_TEAD4-Unnamed_11
Caption: Supplemental Material

Paper: PMC7397849 (part 8 of 10)
